Paper: PMC11802771
Gene lists read by software from the paper's tables and supplementary files (Rummagene). Names were converted to human gene symbols, whatever the organism studied; row order is not kept.

Column: 41698_2025_825_MOESM2_ESM.csv--target
Genes (429): ABCB9, ABCD1, ACOT11, ACTB, ACTG1, ACTG2, ACTL6A, ACTR6, AHCTF1, AMD1, ANAPC5, ANGEL2, ANKRD17, AP2M1, AP2S1, ARHGEF2, ARL5B, ARPC1A, ASGR2, ASH2L, ATOH8, ATP1A1, ATP2A2, ATP4A, AURKA, B3GLCT, B4GALT7, BBC3, BCAR1, BIRC5, BOP1, BRD4, BTF3, BUB3, C7, C8orf44-SGK3, CABP5, CACNA1C, CAMK2B, CAND1, CAPZB, CASR, CBFA2T2, CCNB1, CCNB3, CCNK, CCT2, CD79B, CDC14B, CDC42, CDH24, CDK11A, CDK12, CDK13, CDK9, CEBPG, CENPA, CES3, CHAF1A, CHD4, CHD8, CHML, CHRNA10, CHRNB1, CKAP5, CKMT1B, CLP1, CLPP, CLTC, CNGB1, COL11A2, COL6A3, COPA, COPB2, COPS2, COPS6, COQ8B, CORO6, CRYL1, CSMD1, CTDP1, CTNNBIP1, CYB561, DCLRE1C, DDB1, DDI2, DDX18, DDX19A, DDX19B, DDX24, DDX39B, DDX3X, DDX46, DDX47, DDX51, DDX52, DDX54, DHRS13, DHX15, DHX36, DHX37, DHX8, DIMT1, DLG5, DMAP1, DNAAF10, DNMT1, DPF2, DPP10, DSC1, DUSP6, E2F5, EEF1A1, EGLN3, EIF2S2, EIF4A1, EIF4A2, EIF4B, EIF4E, EIF4G1, EIF5A, EIF5AL1, ELL3, ELOB, ELP3, EP400, ERVFRD-1, FAU, FBXO17, FBXO5, FBXW11, FBXW4, FDPS, FIP1L1, FKBP4, FKBP8, FLT4, FNTA, FOXA3, FOXJ2, FPGT-TNNI3K, FPR2, FZD10, FZR1, GABPB1, GAPDH, GIPC1, GLYR1, GNAI3, GNL3, GNRHR, GPN3, GPR153, GPR162, GPR34, GPS1, GRM3, GRM4, GSTZ1, GTF2B, GTF3C2, GTF3C3, HAL, HCFC1, HDAC3, HIPK3, HLF, HNRNPA1, HNRNPCL2, HNRNPM, HRH3, HSP90AA1, HSP90AB1, HSPA1B, HUS1, HUWE1, ID4, IL6R, ILF2, ILF3, ING2, INO80, IP6K2, IREB2, IRX5, ISG20, KAT5, KAT7, LDHAL6A, LEO1, LETM1, LGR6, LIFR, LIG1, LONP1, LRPPRC, MAD2L1, MAFF, MAP3K12, MAP3K3, MAPK11, MASP1, MASP2, MASTL, MAX, MCM2, MCM4, MCM5, MCM6, MCM7, MCPH1, MECP2, MECR, MED12, MED14, MED19, MED26, MED6, MED8, MKX, MTOR, MYBBP1A, MYC, MYH9, MYL12B, MYT1, NAA10, NAA15, NACA2, NBEA, NCF1, NCOA6, NDUFA3, NEDD8, NEDD8-MDP1, NELFE, NFRKB, NIFK, NLGN4X, NLN, NME2, NME5, NOCT, NOP53, NOTCH3, NPM1, NPTXR, NTRK3, NUCLEOLIN, NUMA1, NUP54, NUP98, OR4K17, PABPC1, PABPN1, PAF1, PAFAH1B1, PAK5, PANK3, PAX7, PAXBP1, PCNA, PDE12, PGR, PHB1, PHB2, PHF11, PHF19, PHF3, PI4KB, PIK3R5, PKDCC, PLK1, PLK4, PLRG1, PNN, POLA1, POLE, POLG, POLR2A, POLR2J, POLR2J2, PPARA, PPP1R10, PPP1R12A, PPP2CA, PPP2R2D, PPP4C, PPP5C, PPP6C, PRDM1, PRDM10, PRKAG1, PRKCD, PRKDC, PRMT1, PRP4K, PRPF3, PRPF6, PSAT1, PSMB6, PSMC4, PSMD14, PSMD2, PSMD4, PTBP1, PTGER3, PTPA, RAB27A, RAB35, RAB7B, RABL2A, RAC3, RACGAP1, RACK1, RAD23B, RAD51, RALY, RANBP2, RANGAP1, RAPGEF6, RBM14, RBM15, RBM25, RBM39, RBMX2, RBP1, RFC1, RFC4, RGPD3, RHO, RHOU, RIOK2, RNF113A, RNF125, RNF141, RNF34, RNGTT, RNPS1, RPA2, RRAGD, RRM2, RRM2B, RRN3, RTN4RL2, RUVBL1, SACM1L, SDF4, SEC13, SEM1, SEMA7A, SERPINH1, SEZ6L2, SFPQ, SGK2, SIM2, SLC39A11, SLC6A14, SMARCB1, SMARCE1, SMG1, SMNDC1, SNRNP200, SNRNP40, SNRPA, SNRPB, SNRPD1, SNW1, SP1, SQOR, SRCAP, SRSF10, SRSF11, SRSF7, SSB, SSRP1, STRAP, STRN4, SUDS3, SUPT5H, SUPT6H, TADA2A, TAF1, TAF3, TAF8, TARDBP, TAS1R1, TBL3, TCOF1, TFAP4, THOC3, THOC6, TIRAP, TMUB2, TPR, TPX2, TRAF4, TRRAP, TSC22D1, TTK, TUBB, U2AF1L4, UBA3, UBE2D3, UBE2I, UBE2S, UBE2V1, UBN1, UBQLN2, UBR5, UBTD2, UFD1, UQCRB, USP51, USP9X, UTP4, VCP, WDR18, WDR33, WDR54, WEE1, WNK1, WNT7B, WWP2, YY1, ZFP36L1, ZKSCAN4, ZNF607, ZRSR2
